Paper: PMC13578059
Source: Rummagene, which extracts columns of genes from supplementary tables. Genes are given as human symbols even where the study used another organism, and not in the table's order.

Column: v1.xml-Table_1-Gene
Genes (5): ENTPD1, GAPDH, IL6, NLRP3, NT5E
